Gene lists read by software from the paper's tables and supplementary files (Rummagene). Names were converted to human gene symbols, whatever the organism studied; row order is not kept.

Genes (290): EGFR, PPP1R3A, ADGRA2, PPM1J, TPR, CCDC88B, MKI67, SKA3, MAP9, SACK1D, NEXN, KIF11, UHRF1, CENPA, PRR11, RCBTB2, SNX2, LRRCC1, IGFBP3, SV2A, CCDC88A, MYO15B, JAK2, NEK2, SAPCD2, KIF23, PHIP, GJA5, OTOG, SPC24, CDC42EP3, PLK1, SPHKAP, FOXM1, TRIB3, SGCD, SELENOM, CENPE, UNCX, NUF2, SLC43A1, SLC44A5, TKT, PBK, DIAPH3, BUB1B, SLCO1A2, IQGAP3, SLC45A3, ANLN, ENO1, DAB1, EEA1, RASGEF1A, KIF20A, DEPDC1, TPX2, DLGAP5, GRIA1, ARMH1, HES7, MC1R, TROAP, SMC2, VPS13A, H2AC6, PLEKHG1, CDK1, BRINP2, DLC1, ZWINT, ACTB, AURKB, RAD51, STRIP2, CNTN3, GSG1, LINGO1, VCAN, HJURP, ELF3, ENC1, SP140L, ASF1B, CENPU, KIF18B, MFAP4, ARHGEF16, NMB, COL12A1, PDGFB, ATG9B, GOLGA4, EXO1, AASS, E2F7, PKMYT1, CMYA5, PKNOX2, MCM10, ADRA2B, PGGHG, TOP2A, PCDHB6, ESPL1, FANCI, TRAF1, RIMS3, TINAGL1, DYNC2H1, SFPQ, NELL2, CDC45, MAD2L1, TK1, EHBP1L1, B3GNT7, PCLAF, ROBO2, ANKRD12, EGR1, PTPN6, FAM111B, EIF5B, TACC3, KIFC1, CCN2, SYNE2, COL23A1, NFATC4, KIF20B, SEMA6B, PIK3R1, KNL1, SRXN1, HECW2, ICAM5, HMGN5, RTKN2, ALS2CL, PIMREG, TSPAN18, FBN1, ASS1, CCDC136, CCNB1, SAMD11, ZNF106, PBLD, CKAP2, PCDHB8, ACHE, SHCBP1, NCAPH, SNCAIP, INPP4B, PRSS8, ADGRG2, BRCA2, ASPM, ATRX, CCNB2, SLC5A1, TTK, BOD1L1, RIF1, TAFA4, NCAPG, CENPF, MIF4GD, GEN1, ANKRD1, NUSAP1, ZNF367, SNAP91, STAC2, CNTFR, CKAP2L, TMEM71, BIRC5, SRSF3, MMP14, DTL, EML3, GOLGB1, CHML, COL19A1, ECT2, CA11, UBE2C, KIF14, SRSF6, DNM1, ABCA8, ACTG1, SGO2, REV3L, KIF2C, CDCA8, ABCG4, RGL3, TRIM7, ARHGAP11A, FSD1, HMMR, GIPR, GRIN3B, VPS13C, ERBB3, HLA-C, RAB11FIP4, MIS18BP1, ERCC6L, TRIP11, NDC80, DOC2A, CDC6, RRM2, AKAP9, DUSP5, CEP290, PEA15, SOCS3, STRC, CCNA2, DUOX2, DST, CNTNAP3, AP1G2, GPR22, CEP162, TCIRG1, CEP55, B4GALNT4, PDZD2, GALNT13, ARHGAP29, CLSPN, PDE3B, PLCXD3, FGF5, RAD50, COL3A1, IVNS1ABP, FPGT-TNNI3K, FLT1, SEMA3D, CDC20, PRRX1, HS6ST3, MYBL2, KPNA2, SOX13, FAM81A, VEPH1, PRRT2, NLGN2, TNMD, GTSE1, GUCY1A2, LURAP1, C1RL, BST2, CIP2A, FGF12, UBE2L6, CLCNKA, PCSK4, POLQ, SMC4, COL21A1, RND3, AMPH, LRRC39, LOXL3, CSPG4, RND2, RBM3, S1PR1, KTN1, CSDC2, SMC3, IL4R, CHRNA3, CENPN, BRIP1, WNT11, CENPK, KIF4A, CDCA5
Column: mmc2.xlsx-Sheet1-List_of_differentially_expressed_genes_DEGs
Caption: sarcomere structure was not statistically different between fresh and recovered hiPSC-CMs (Figures S2A–S2C and **Table S1**)  Table S1. List of DEGs, Related to Figure 1

Paper: PMC7897580
